Paper: PMC12385005
Gene lists read by software from the paper's tables and supplementary files (Rummagene). Names were converted to human gene symbols, whatever the organism studied; row order is not kept.

Column: medi-104-e43993.nxml-Table_2-Protein
Genes (13): COL2A1, CPNE1, CSK, ECM1, EFEMP1, HP, ISLR2, ITIH1, ITIH3, ITIH4, NOG, SAT2, SEMA3G
